Paper: PMC7380279 (part 1 of 2)
Source: Rummagene, which extracts columns of genes from supplementary tables. Genes are given as human symbols even where the study used another organism, and not in the table's order.

Column: peerj-08-9484-s004.xlsx-Supplementary_file_4-name; peerj-08-9484-s004.xlsx-Supplementary_file_4-shared_name
Caption: Network analysis of protein–protein interaction output by Cytoscape  Click here for additional data file
Genes (1469): STOX1, KCNJ2, SMOC1, MELK, PKP3, SMC4, ARRDC4, ATP9A, COL5A3, ITGA5, BRME1, TTK, DPF3, ABR, SLC7A11, ZNF695, VASH2, PLXNA4, AJUBA, TXNIP, SORBS1, CMKLR2, LRRC8C, LARP6, POLA1, ITPR3, GPR155, SMCO2, ADH1B, STEAP2, SHISA2, SMC2, OLAH, GPSM2, SLC7A1, AGTR1, PLP1, ADAMTSL4, IL6, FOXC1, UCN, COL7A1, ANK1, VEPH1, AOC1, AHRR, SPAG4, H3C12, PLCE1, MAOA, RNASEH2A, BOK, ST3GAL5, TRIML2, LPAR6, RHBDF2, ABL2, AMPH, CCBE1, SLC9A9, TNFSF9, H2AC6, CDK15, HS3ST1, CDC20, SAMD3, PPAN-P2RY11, SSTR2, SPARCL1, MMP16, STOM, CFD, BIRC3, GPC4, RIPK4, CDK13, MATN3, MMP7, GLUL, RBMS1, TMPO, CAP2, KRT19, TMEM171, FAP, LGR6, PCDH11X, LSAMP, IFNGR1, CCDC9B, BUB1B, E2F2, DENND2B, COL3A1, CAPG, SAXO4, RASL11B, NUSAP1, SPATA17, CCDC102B, REV3L, FAM234A, SH3RF1, SLC45A3, CKAP2, CHAF1B, FMO4, TMEM89, FMO2, CIDEC, HMGB2, TRIM59, FAM43A, SLC26A6, CAMK2N1, ARHGAP24, GPD1L, RGCC, FBXO32, TMEM45A, ADM, ZWILCH, CEP128, RAB3B, FAM89A, APOBEC3B, PTGER3, APOD, IFI27, ACKR5, PFKFB4, TNS4, FABP3, CCNF, RRM1, PSMC3IP, SMIM5, KDM7A, CDO1, HK2, STAR, PLK1, CRISPLD2, RASSF8, CYTIP, CDCA2, DCAF4L2, CDC25A, MXI1, SPC25, PIK3R1, LYPD6B, SHC3, PI15, LYPD6, PSG5, TYRO3, HSPB3, LBP, BCAR3, FOXC2, MT1X, POSTN, VMO1, NID2, KCNE3, SPTLC3, EFHD2, PLXND1, FMO3, LEFTY1, KCNK3, SMTN, TRAK1, TRPM2, SLC25A27, SKA1, P4HA3, AP1S3, H3C8, LETM2, GPC6, ST6GALNAC3, EPHB2, KRT9, TRMT2B, NDC80, NIBAN1, PBK, SKA3, H4C1, GLIS3, DUSP1, LRRC17, DHRS13, LAMA2, ABLIM3, FGF5, PCBP4, JAKMIP2, NRM, WIPI1, S100A2, ESPL1, ABLIM1, ANP32E, EFCAB3, PPIL6, TK1, TMC7, CENPE, IL7R, BCAP29, TENT5C, PIEZO2, MOB3B, ACKR3, MEST, LHFPL6, PDE3A, TPD52L1, ATP8B4, SMURF2, SYNJ1, KCNH6, DLGAP5, LIMA1, CDC42EP3, SLC45A4, DOK6, LRRN4CL, HEYL, BOC, PER1, AMY1C, KIRREL3, HTRA3, PPFIA4, SAT1, ABCA3, MCUB, FAM111B, SELENOM, GDNF, DSP, CSGALNACT1, BBOX1, DDX39A, PTN, H2AC16, SPOCD1, DDIT4, WNT5A, KCNE4, ADAM32, FERMT1, ALDH1L1, PLTP, RNF144A, CCNA2, SLC38A4, RHOB, UCP2, PLPP1, EPB41L4B, ZNF367, H2AC17, SVEP1, MBOAT1, EXOC6, SKIDA1, RAD18, IL33R, MCM3, CIT, CKAP2L, GPR19, CDCA4, KIF26B, INKA2, WTIP, OSMR, ANGPTL1, INCENP, SHMT1, PRUNE2, BRSK2, TMEM200A, SCG2, H2AC4, GATA6, ADAMTS17, COL14A1, GINS1, GRHL3, NFIL3, POC1A, CLSPN, BORA, MGLL, CEACAM5, CENPW, COX6A2, MCM7, SEMA5A, KIF20A, PPIP5K1, ABRA, SERPINA3, SRRM3, TP53RK, H2AC15, FUCA1, SH3D19, ANLN, IRF6, TCIM, PNPLA7, TM4SF4, PGD, SLC29A1, AURKB, MAN1C1, CCL2, PLK4, ATP8A2, UBE2T, ORC6, HIPK2, PRR19, SH3RF2, NTRK3, TBC1D2, CD109, RHNO1, C1QTNF4, DSN1, FAM107A, PCSK9, SEMA7A, COL13A1, ADGRG1, CDC7, NEK10, RAB39A, H2BC12, PROK1, ATF3, SCN9A, ANTXR1, ANKRD29, DHRS9, H3C11, MT1G, ENOX1, ZMYND15, ADAMTS14, PADI1, CDK1, PPP2R2B, ENTPD1, VRK1, KIT, PLIN1, STIL, GPC3, VEGFD, GABRE, PTPRQ, DCTPP1, FAM162B, RAP1GAP, UBASH3B, NOTCH3, ANXA1, EVI2A, DTYMK, CHST7, TMEM169, PITPNC1, GALNT15, AKR1C3, ADAMTS9, PCNA, LMO3, DMBT1, LYG1, PAX6, NNMT, ABCC12, PSG2, ST6GAL1, SLC19A2, KIF18A, MATN2, TNFRSF11A, TOP6BL, C1QTNF1, ABCA6, ABCB5, SH2D1A, TRABD2A, PAFAH1B3, TNFRSF12A, NAMPT, SMC1A, SLC2A9, SYNJ2, SLC26A4, LCA5L, GALNT16, CEP72, PDP1, UBE2C, SLC51B, CEP55, RFC3, GINS4, TMTC3, TF, NCAPG2, SHANK2, SERPING1, AKR1C4, TP53INP1, NTNG1, SYNM, H1-5, ZNF365, CD86, CILP, PRC1, ZNF530, HAS1, DCLK2, POLQ, CDKN1C, FGF12, TOP2A, LIG1, CD302, SVIP, NGEF, MAD2L1, NR4A2, ADHFE1, XDH, TPM1, PLEKHG5, CFHR3, SACK1D, CLDND2, GRIA3, BDKRB1, ECM2, S100A3, HMGA1, MRO, ABI3BP, DCLRE1B, OIP5, KCNT2, SLC14A1, CDT1, ITIH3, ACTG2, HYI, LIN9, RACGAP1, EVA1A, ARHGEF37, SALL4, UNC5B, E2F7, NID1, GALE, LPL, P2RY1, PPP1R1A, ANGPTL5, BMAL2, EMILIN2, CXCL2, C4orf46, CFAP70, SNAI2, DEPTOR, FAM180A, MAPK10, RFTN2, FCRLA, SECTM1, RFC4, IGFBP2, ADRB2, PSG8, TRIP13, SPAG16, RAB26, NDRG1, PRPS1, PRL, COL18A1, RCAN2, PCDH18, ADA, TIAM1, S100P, CTH, SOX9, RPSA, PAQR4, WWC2, OSR2, RAB15, PLCL1, PAPPA, BRCA2, SCHIP1, TMEM51, MET, BCL2, RRM2, PPP6R1, MYLK, DEK, FLVCR2, RAC2, PHF19, ADAMTSL1, CCDC34, TSPAN32, CPED1, PTPRU, MAP2K6, ABCC3, PDK4, ACOT7, C3orf52, MCM2, DBNDD1, SGO1, HNRNPU, HMGA2, NTRK2, TSKU, CD36, C9orf40, CHTF18, STMN1, ACSL1, SCN8A, MYB, APOB, HSD3B7, RAB42, CADM1, PTGFR, MYPN, ACAT2, DTL, SPON1, HNF1B, CRYM, CCDC85C, TMEM130, PF4, CFAP206, RNF144B, PLEKHG4, H3C7, NRG2, ENPP2, ARHGAP26, MYBL2, HP, C5AR2, HAPLN1, SPRY4, LPXN, MASP1, CLXN, TEAD4, NTF3, NRG1, CAMK1D, OXTR, RIPOR2, CYP19A1, FAM171A1, LRRC2, PEAR1, PDGFRB, PROS1, RGMB, S1PR3, PDE4D, YWHAH, CENPO, PRSS12, TBX15, SLC22A3, SNED1, LYVE1, SLC37A2, CCR7, PPP1R14B, GSDMC, STXBP4, RAD54B, FOXI1, WDR86, AMIGO2, KRT14, MFAP2, MKI67, RASSF4, MAP6D1, CAVIN4, DENND2A, F12, H2AX, KNL1, FANCA, KCTD16, FOSL1, KLF4, PLIN2, GBP3, RCAN1, FANCI, ELAVL4, SLC39A14, RASSF2, PCSK5, PER3, NCEH1, NR4A3, NPY2R, HIRIP3, KRTAP1-1, RBM24, TSNAXIP1, DAAM2, ASB10, ARHGAP22, ENDOV, ARSK, PRRT2, CFAP69, TRIM47, KIF15, PID1, A2M, ABLIM2, COMTD1, EXO1, NOG, RTP3, TMEM44, THAP10, PDE1A, PGGHG, CFAP144, GPR179, FMOD, HTR1F, LCTL, ORC1, KIF4A, CCL26, GDF6, MIEF2, TGFB2, SLC9B1, SLC2A10, KIF20B, TOR4A, ARRB1, NCAPD2, FLNC, SLC2A13, SLC40A1, CARMIL1, PLS1, POU3F2, RASGRP2, CMTM8, CMKLR1, KIF6, TACR2, DIRAS3, KRT34, FOSB, MT-ND1, STMN2, AOPEP, KCNB1, PNRC1, BMP4, PKNOX2, TCF19, TRARG1, SYNGR2, SAPCD2, CXCL12, POLE2, OLFML2A, ADCK2, FBXO5, GPR88, DNMT1, GAS1, MTSS1, KIF16B, WDR62, SNCAIP, SFRP5, BUB1, HR, PRAG1, TLE2, OSBP2, TEKT4, EZR, RASD1, DIAPH1, CDKN2D, CBR3, ZDHHC9, H4C4, RIN3, SLC16A2, KCNK2, IL1R1, FAM20A, AK5, ATAD2, CLDN4, TPX2, ZMYND12, ITGA6, SPRN, PDE3B, CHMP1B, MMP24, SPTSSA, CCDC68, KRT17, SPC24, CHST2, FOS, EPHA2, TNFSF4, DENND3, PER2, NKD1, MCM8, FOLR3, PDE1C, APOC1, TIGAR, HS3ST3A1, ADH1A, GAS2L3, PDE8B, MALL, GSTM3, BTG2, THY1, MAFB, NAAA, KIFC1, SESN1, MMS22L, NANOS3, DCBLD2, EYA1, PEX5L, CCL13, PDCD1LG2, TAFA5, TNMD, H1-3, TCP11L2, RUMY1, TIMP4, GALNT14, AXL, SLC7A5, DNAAF8, CATSPER1, MCOLN2, KLF9, SYNDIG1, RANGAP1, LRR1, DCK, PKMYT1, TEK, EPHB1, LRP1B, YPEL2, NPTX1, TANGO6, NEDD9, PDGFRA, TRIM63, ST8SIA4, CRIP1, ABTB3, HES4, EMCN, CRAT, SPP1, PDIK1L, CNTN3, MAPKAPK3, DCBLD1, CHRDL2, WSB1, NTN4, H2AC13, HOPX, DYNC2I2, NUDT4, IL22RA2, SERTAD4, INF2, LSMEM1, TRPM3, FRZB, ID4, PRR11, CCL3, QSOX1, WDR76, H2AC12, EPHB6, SYNPO, SH2D4A, MAP9, PTGIR, RAB38, H4C2, BATF3, KRT79, SEMA3A, ANO3, RGMA, TMOD1, RGS18, PCLAF, CSTA, SPEF2, BCHE, CENPK, ADORA2A, MCM4, TFPI, IFIT1, DLX2, DTNBP1, TROAP, PDE10A, FMN2, STARD8, AK4, RAB20, TONSL, SERINC2, EGR3, RAP2A, KLHL24, CENPF, RPA4, PKN3, WDHD1, HECW2, IRF1, TLE6, TYMS, EPS8L2, AURKA, ZWINT, CADM3, GPR68, ABCA4, LZTS1, AGT, CPZ, RFLNA, CFAP141, STC1, SFRP2, MIS18A, PTGDS, DMRTA1, FPR1, IKZF2, WASF3, SANBR, EMB, HJURP, IL11, SGIP1, BRIP1, FXYD5, ALDOC, CENPM, CDCA3, COMMD7, LMNB2, SESN3, GLRX, NR1D2, SGO2, SAMD12, PDGFC, GOLGA7B, OTOGL, POLA2, CENPI, H1-4, CPXM2, SAC3D1, SLC43A2, FJX1, MCTP1, MEOX2, TSPAN10, PLIN4, LIMS2, TRIM14, CCNE2, ADAM19, DLC1, LIMK1, TUBB3, UACA, ADAMTS6, ANGPT1, GREM1, BRCA1, ADH4, TMEM59L, IMPA2, TSPAN31, EFCAB6, SPEN, CCDC69, CRABP2, PRIM2, KNTC1, MTCL1, CDKN3, SLC43A3, C3, SAA4, RCL1, ITGA3, MX1, FNDC3A, RMI2, UST, TNFRSF19, ELOVL3, CCL8, TIMELESS, CCRL2, CTNNAL1, PM20D2, NMT2, SLC4A7, MYO19, MACROH2A2, TLCD4, CA9, KCNIP3, INHBB, FABP4, ANKRD1, TM4SF5, C17orf78, ME3, CKS1B, H2AC14, PYGB, HAS3, AP1M2, ALOX15B, VCAM1, CENPH, MYBL1, CEMIP, SAA1, TREM1, MT-ND3, FIBIN, KCNN4, OAS3, PHKA1, HMBOX1, PIP, HAUS8, NKD2, TNFRSF25, PCK1, SHBG, ADGRG6, E2F1, CEBPA, C5AR1, DIO2, ITGB2, MUC5AC, HHIPL1, BIRC5, KCNS3, RBBP9, HMGB3, GSC, MMD, SHB, SSX2IP, RUMY4, KIF11, LSP1, TRIOBP, EDEM3, FBXO43, SAA2, COL11A1, DCN, BCL2L11, GINS3, SCARA3, MTFR2, MCM6, SMAGP, HHIP, RTKN2, HELLS, PKDCC, DHRS12, NUF2, SPOCK3, ACOXL, C2CD4A, GPRC5A, PLCXD1, ASB2, CES1, RBP4, PTPRG, HSD11B1, CHAF1A, SPRY1, PLCB2, AUNIP, PPP1R36, NIM1K, HEY1, FANK1, MKX, H3C10, KITLG, TMEM71, CXCL6, CD274, PLP2, PTTG2, SPIN4, PRKAR2B, FRMD3, PKD2L1, KYNU, COXFA4L3, SH3BGRL2, HOXB5, MAP3K8, SCARA5, LIF, RIPK3, SPOCK2, SORT1, PF4V1, H3C4, FIGNL1, CREG1, STON1-GTF2A1L, CYP1B1, ALDH1A3, NCAPG, KIF24, HTR2A, TRNP1, RAB32, EPHA4, ACE2, OSBPL3, HBEGF, TOX, STEAP3, TOB1, IQGAP3, NFE2, PIR, COX8C, DEPP1, SLC6A9, MRPS6, CCDC30, FGF10, TGFB3, GDF15, TNFAIP6, HDAC9, GPR137C, APOC3, ARL4C, FAM107B, FGF7, ERRFI1, RAD51, FKBP5, DSCC1, CP, GGT5, EPG5, PIK3IP1, SLC2A12, RBL1, CCNO, TMEM237, SAMHD1, CXCL16, MMP1, ERCC6L, PIK3R5, UXT, CDCA8, CDCA7, FLOT2, TSPAN6, RAB3GAP2, PITPNM2, C21orf58, CPA4, DHFR, CNR1, CRLF1, IGFBP4, MEGF6, INSC, CCNB2, RASL10B, HPR, TACC3, LMO7, PRDM1, REEP6, C6, COL6A3, FRMD5, AMBP, DHFR2, E2F8, PLPP4, PTCD3, PRDM8, PTGIS, CXCL3, KRTAP4-2, MFSD2A, ATP1A2, SNX32, ASF1B, PTTG1, PLEKHA7, SLC16A4, COLEC10, DDAH2, MCM10, FOXQ1, ADH1C, HAUS5, GLYATL1, CACNA2D3, SLC16A6, GRIN2A, IL4I1, SCG5, NEK2, PRELID2, BCL6, FHOD3, RGS4, BST1, MCM5, CHDH, KRT80, FANCE, CCN5, NTM, DNAJC9, LYPD1, UHRF1, DOCK2, RIBC2, LMNB1, CDCP1, ACTA2, KRTAP2-2, BLM, SLC46A3, CHSY3, GTSE1, CIITA, CXCL8, PTGS1, RAPGEF3, CSDC2, LRRC15, RPS29, SIDT2, H4C13, NPR3, LEPR, SH2D5, GABARAPL1, ARMC2, EPHX1, JAG1, KRT33B, TMTC1, FIRRM, DPP4, MPP4, CDC25C, APOE, PSG1, WFDC1, RAD54L, DYNLRB2, H3C2, ODAD2, VCAN, PRIM1, OCIAD2, CHEK1, HASPIN, PCSK1, SULF2, PAQR5, ARHGAP11B, H3C15, CCDC85A, SLC16A12, DNMT3B, ARHGAP11A, LAMA3, ROR2, PCDHB6, CTCFL, P2RY6, STAC, RGS7, TEDC2, DNAJB9, NSD2, RBBP8, TRIM7, HBG1, MSMP, ASPM, COL4A1, FAM20C, RPL39L, NR4A1, CENPA, SRPX2, PTPN22, SUV39H1, CSPG4, ANGPTL4, EYA2, LAMC1, H6PD, BMP6, SYN2, ATP6V0E2, FOXO1, IL6R, SDC1, GINS2, CLMN, PLK2, SRPX, LOXL4, ITPR1, KLF2, DOP1B, MND1, RARRES1, RFX8, AKR1C1, CDC45, SLC44A1, PRR32, KCNMA1, FANCD2, DDIAS, NOX4, PPP1R3C, RAD51AP1, LGMN, MSH2, SLIT2, HVCN1, TCF7, MPPE1, PGF, FZD4, MT1F, KRTAP1-5, CCDC126, TNFRSF11B, HSPA2, ZDHHC2, EZH2, FAM169A, BRINP1, ACKR1, AOC3, ARHGAP6, FGF2, PPP2R3B, ATAD5, SLC19A3, BCAT1, PIMREG, TGM2, RGS2, NEBL, CNIH3, FGF1, PRPS1L1, RNFT2, MYBPHL, G0S2, DKK2, PPARG, CFI, FRY, SELENOP, MEDAG, SUSD2, RBFOX1, USP1, PLAC8, CPB1, HS3ST5, RIN1, ELANE, HOMER3, IGFBP6, IGF2, IL1R2, F2RL1, DNAJC12, SORBS2, SERPINB2, PARPBP, ESCO2, PTGS2, KIF22, GREM2, FOXM1, PSG3, SPAG5, KRT18, NEIL3, TRAIP, CACNA1G, TNS3, LFNG, MYO1B, RASSF7, SHCBP1, FZD7, ARNT2, BEST1, PPARGC1A, RBM3, BARD1, PROM2, PPP1R1B, SLF2, PLAT, CCNB1, HPSE, TMEM100, KIF2C, ACTC1, DCAF8L2, LMOD1, DCLRE1A, RFC2, CCDC15, TSC22D3, LEPROT, MOK, IL18R1, FABP5, CHST1, ADIPOQ, STAC2, RIPOR3, ARSG, POLD1, COL17A1, SLC4A1, HMMR, CENPU, IGF1, FEN1, RECQL4, CXCL1, ABAT, FANCG, RFC5, ACACB, MSRA, DIAPH3, ACOT8, PODXL, MGST1, CELF2, PNLIPRP3, TEDC1, GPR146, MOCOS, GMPR, LHFPL1, FBXW10, GPR39, GPR20, SMIM43, CNTNAP3, CFH, GPER1, CKB, MME, EFCAB12, DEPDC1, ARHGAP28, SLCO2A1, KIF14, ATP6V1G3, ZBTB16, TDP1, CDCA5, PCDH9, CRELD1, ATP8B1, ECT2, KIF23, GFPT2

Column: peerj-08-9484-s003.tsv--node1
Caption: Protein–protein interaction data obtained from STRING database  Click here for additional data file
Genes (1273): PSG3, ADA, CCDC85C, AMY1C, MPP4, CCDC15, PCLAF, SYNJ2, CD86, SGO1, ZNF530, STON1-GTF2A1L, TEDC1, ANP32E, RIBC2, GSTM3, PER1, FOXO1, REV3L, CYP1B1, HTR2A, EXO1, ARHGAP28, PM20D2, NTF3, IL22RA2, MCUB, PEX5L, MMP16, RGS18, DHRS9, TOX, IGFBP4, FRZB, OSR2, MCTP1, CENPF, HES4, HNF1B, CFAP70, OLAH, MATN3, CD36, SKIDA1, LRR1, FIRRM, FEN1, COXFA4L3, PNRC1, QSOX1, STOX1, PBK, ENTPD1, FOLR3, CNR1, SHISA2, H3C7, PLCE1, ARSG, KIF6, TIMELESS, SCHIP1, KIF23, AHRR, PLP1, LIG1, PLPP4, POLQ, BCHE, PTGS1, FIBIN, POLA2, PPIL6, TMC7, UBE2C, ODAD2, DIO2, ELOVL3, CSGALNACT1, CARMIL1, PTGIS, SPOCK3, ARHGAP11A, MFAP2, SLC16A2, FABP5, CYP19A1, TOP2A, POLD1, PDGFC, CEP72, VRK1, ST3GAL5, LHFPL6, KRT34, SANBR, UHRF1, SLC6A9, IL11, GALNT16, ITPR3, SHB, TDP1, RANGAP1, IFIT1, NPR3, PTTG1, RUMY1, ARRB1, NGEF, BARD1, SMCO2, CDCA7, TROAP, CCL13, FGF1, ZDHHC9, MAP3K8, SERPINB2, TIMP4, DDIAS, LYPD1, WNT5A, FANCI, PRIM1, ANKRD1, ARHGAP26, RAB38, CDK1, PHKA1, SEMA3A, CCL2, SMIM5, TMEM89, MRPS6, SAA1, PKDCC, FAM111B, KRTAP2-2, WTIP, GPC3, RAD51, ANGPT1, HTR1F, SLC43A3, HAS1, RAD54B, RGCC, MYB, ARSK, SORBS2, GAS1, MALL, TRIM14, SH3D19, SHMT1, FCRLA, TENT5C, COMMD7, SOX9, MMP7, WSB1, MCM2, TSPAN10, FANCG, ADAMTSL4, LIF, C4orf46, HAUS5, MGST1, DLX2, CCR7, MCM3, SHANK2, SECTM1, NPY2R, NCAPG2, RNASEH2A, LYPD6B, JAG1, AURKB, TSPAN31, ERCC6L, E2F7, CFI, PTGS2, NEIL3, SFRP5, HBEGF, EZR, RAPGEF3, SKA1, SH3BGRL2, FXYD5, ITGA5, HASPIN, KRTAP1-5, H3C10, RFLNA, KIF18A, DSCC1, ANGPTL5, MYPN, PRC1, TRPM2, NCAPG, SORBS1, OCIAD2, SRRM3, ALDOC, DNMT3B, TRAIP, MMS22L, SAC3D1, TRIM59, THY1, MELK, SUV39H1, P2RY1, FBXO32, FBXO5, JAKMIP2, MAN1C1, RIN1, FBXW10, OXTR, RBBP8, PAQR4, SCN9A, SPARCL1, PER3, PRRT2, RGMA, ARHGAP6, TRIM47, MTSS1, CDK15, ADGRG6, MT-ND3, ACOXL, LIN9, GLIS3, TM4SF5, DMRTA1, LIMA1, APOD, CXCL12, SAA2, PPP1R1B, EPB41L4B, CXCL3, RASL10B, EXOC6, MOK, FANCD2, LMO7, SCARA5, CDC25A, LRRC15, TMEM51, MEGF6, KRT33B, RPSA, BRIP1, TNFRSF11B, MIS18A, GABRE, TMEM130, POC1A, RBFOX1, NNMT, CP, DYNC2I2, HMGB2, SPATA17, NAAA, CELF2, S1PR3, IL4I1, STEAP2, ATF3, CPED1, PNPLA7, CAMK1D, CEMIP, FRMD5, GPR20, BMAL2, RPA4, CSPG4, AP1S3, BCL2, ADRB2, IRF1, POLA1, HEYL, FRMD3, SPAG4, PROK1, STC1, NR4A2, SLF2, DCK, SLC51B, CXCL1, CTNNAL1, RUMY4, MTFR2, TPX2, CDC7, DCLRE1A, PPP2R2B, OSBP2, KIF15, KCTD16, SLC38A4, ABCB5, KRT80, FABP4, ABAT, GPR68, PTTG2, C5AR2, C3, SYN2, HMBOX1, CCNE2, RCAN1, WWC2, ABTB3, WDR62, ME3, NR4A3, TRIOBP, CDT1, CENPO, NTNG1, NID1, TM4SF4, ADIPOQ, CES1, TRIM63, CCNO, PDE3A, ACTA2, LCTL, PODXL, KLF9, FANCA, MX1, DCTPP1, ROR2, HJURP, RRM1, SAMD3, HSPA2, KRT19, EYA2, FOXQ1, PPP1R3C, KCNN4, E2F2, PDE10A, TMEM171, ADH1B, RASSF7, FMO3, SLCO2A1, GRIA3, RASSF8, SMURF2, SPAG5, KCNE3, DCBLD1, ABRA, DCAF8L2, LIMK1, TEAD4, GAS2L3, EPHB6, SLC45A4, VASH2, PTGFR, FGF12, SHBG, PITPNC1, NID2, KRT17, RIPOR3, H3C4, PRKAR2B, TMTC3, PLK2, MMD, HPR, SCARA3, RAB39A, DCLRE1B, TPD52L1, FLNC, PKD2L1, SPP1, CPB1, FANK1, SGO2, NOG, GDNF, SLC26A6, TNS3, CA9, GINS4, DIRAS3, CKB, DHRS13, ABLIM1, FOXC1, MYBL2, RAB32, PGGHG, RFX8, H4C4, CMTM8, PLP2, LEPR, TSPAN6, ADH1C, AMPH, TOR4A, ZNF367, SLC2A13, TXNIP, PCSK5, CDCA8, NKD2, PITPNM2, PCBP4, BCAP29, MKI67, COL7A1, AKR1C1, KCNK3, H3C2, CHAF1A, IKZF2, TOB1, PRR32, TGM2, PCSK9, E2F8, ADAMTS9, TBC1D2, NR4A1, EGR3, TCF19, KCNMA1, KRT18, BBOX1, KIF16B, GRIN2A, FMO4, CKAP2L, PDIK1L, PPP6R1, STIL, C1QTNF4, PTGER3, HMGA2, SFRP2, LAMA3, EFCAB12, SPEF2, CHST7, MCM10, SLC26A4, DPP4, RAD18, SH3RF2, EFHD2, PGF, GALNT14, CYTIP, PLEKHA7, TREM1, BCL6, COL3A1, KLF4, PLAC8, BMP4, TRMT2B, NIBAN1, H2AX, ATP1A2, BMP6, PCDH9, TMEM200A, CCL26, PDP1, BATF3, NRG2, LMOD1, MT1G, AURKA, NOTCH3, BCL2L11, CILP, MSH2, RASGRP2, HELLS, FOXC2, POU3F2, IL6, MYO19, ITIH3, DPF3, RGS4, EVA1A, HP, KIF24, CLDN4, LAMC1, RACGAP1, CCDC34, ALOX15B, GFPT2, LSAMP, PCK1, EPG5, FOSB, PIP, CCNF, A2M, MME, NDC80, GPR155, DOK6, ATP9A, HMGB3, RNF144A, NRG1, ADAMTS6, GPR19, IL1R1, ATAD2, FABP3, GATA6, ZMYND12, RAD51AP1, STEAP3, RAB15, OIP5, SSX2IP, ZWINT, CEP128, KCNB1, NR1D2, GPR179, ACKR3, NUF2, ACOT7, COLEC10, EMCN, CEP55, ANXA1, PAPPA, GPD1L, ACTG2, RHNO1, SMC1A, FGF2, RAP1GAP, TAFA5, TNFRSF25, FRY, ECM2, INF2, RBMS1, SLC16A4, GPER1, MND1, C9orf40, CENPK, PFKFB4, SLC7A1, NEBL, NSD2, NTN4, HAS3, PPARG, CIITA, SLC44A1, SLC2A12, PLIN2, ESPL1, PDE1A, PRPS1L1, CFAP141, GREM2, PPP1R14B, GINS2, PTPN22, CDC25C, RHOB, AUNIP, SVEP1, CCRL2, CDC20, CXCL16, STOM, CFAP69, RBP4, SAXO4, TNFAIP6, RBM3, DCAF4L2, TNFRSF12A, DHRS12, PKMYT1, TNS4, RHBDF2, CXCL2, STXBP4, VCAM1, H2AC16, CIDEC, KITLG, SACK1D, NANOS3, FZD4, PRR11, SERINC2, SULF2, HMGA1, PCNA, MAFB, FAM89A, LPL, ORC1, SLC39A14, MGLL, CHRDL2, HSD3B7, TYMS, TONSL, RCL1, SORT1, OSMR, CENPM, RIPOR2, TMTC1, PDE3B, SCN8A, INHBB, AK4, PTGIR, FGF5, MAPK10, SLC46A3, ABCA3, SVIP, LRP1B, C5AR1, MCM4, VCAN, DDX39A, EPS8L2, MAOA, PLK4, HIRIP3, HK2, TRNP1, PSMC3IP, FGF10, COL6A3, ESCO2, CREG1, PAX6, NEDD9, RASSF2, KIRREL3, GPR88, SLC45A3, FAM171A1, ARHGAP24, PDE1C, KIF14, STARD8, LMNB2, MACROH2A2, H1-5, MCM5, ANTXR1, PLXNA4, UCP2, DDAH2, P4HA3, LZTS1, COL4A1, EDEM3, ATP6V0E2, ABR, MAP9, IGF1, KNL1, CRAT, FAM20C, CDKN2D, KCNS3, ACTC1, CFH, PDCD1LG2, EPHA2, STAC2, C17orf78, GINS3, NUSAP1, RAD54L, KRT79, DTNBP1, SCG2, MYBPHL, ARHGAP11B, MYBL1, FJX1, PIEZO2, TRPM3, ARMC2, AKR1C3, SLIT2, PTPRG, MET, DOCK2, CDCA5, CFD, DCBLD2, MCM6, KIF20B, KRTAP1-1, PTN, RIPK4, BUB1B, BCAT1, TIAM1, CACNA2D3, TNFRSF19, RPS29, ADORA2A, PF4, ID4, SLC43A2, CHSY3, OTOGL, BORA, ABL2, FLOT2, CCBE1, ATP8B4, LYG1, GINS1, MT-ND1, PLTP, GOLGA7B, C6, PROM2, NKD1, H2AC4, TMEM169, SLC19A3, MAPKAPK3, ST6GALNAC3, ACAT2, GPC4, DIAPH3, RAB3B, PTGDS, ALDH1A3, TPM1, BIRC3, ASF1B, EPHX1, DBNDD1, F12, RRM2, ANLN, KIF4A, H6PD, SPRN, BUB1, CAVIN4, TNMD, DTYMK, MTCL1, GLRX, CFHR3, PROS1, TNFSF4, NEK2, H2AC13, CENPH, SPEN, HSD11B1, DIAPH1, COL18A1, MEDAG, MT1X, GABARAPL1, FNDC3A, MKX, UST, SMC2, KLHL24, HOMER3, HAPLN1, DSN1, PAFAH1B3, FIGNL1, SLC29A1, DEPDC1, FAM180A, SH2D5, CDKN3, TP53RK, PLS1, SSTR2, LCA5L, COX8C, FANCE, PPARGC1A, SYNJ1, DLGAP5, VEGFD, IL7R, CENPA, SAMHD1, HNRNPU, PRUNE2, ADH4, SPRY1, LAMA2, PLIN1, GTSE1, GDF15, BRCA1, SIDT2, TLE2, CHMP1B, H3C12, SLC2A10, PDE4D, F2RL1, KIFC1, TEK, FOSL1, LHFPL1, PDGFRA, CLSPN, SKA3, MEST, ASPM, ARRDC4, BOC, P2RY6, HMMR, NCAPD2, FMN2, PRR19, TGFB2, INSC, LETM2, KRT9, ANKRD29, COL17A1, SNCAIP, KCNK2, CCNA2, ECT2, AOPEP, FERMT1, BCAR3, HIPK2, NOX4, BLM, ELANE, RAB3GAP2, ITPR1, PLXND1, EYA1, GPSM2, TRIM7, SH3RF1, ACSL1, ACKR1, CENPE, STMN1, PARPBP, GBP3, PADI1, PPP2R3B, CHEK1, FAM20A, ORC6, HOPX, TEDC2, ABCC3, SDC1, TRARG1, IL6R, LPAR6, EZH2, RECQL4, MSMP, SHC3, TACR2, TMEM237, TACC3, MYO1B, PCSK1, SESN3, CENPI, WASF3, MAP2K6, CTCFL, H3C11, H3C8, CHAF1B, PLAT, POLE2, PSG5, TRIML2, KIF20A, FPR1, CD109, KLF2, CRIP1, MCM7, HHIPL1, DNMT1, DKK2, SLC16A12, APOE, ADAM19, PIK3R5, MIEF2, CMKLR1, ELAVL4, S100A2, MBOAT1, SLC4A7, CRELD1, SGIP1, H3C15, FMOD, G0S2, CCDC9B, SLC4A1, SPAG16, ATP8B1, LGR6, ANGPTL4, SLC9A9, CKS1B, CADM1, CKAP2, AMBP, TMEM44, HHIP, FKBP5, HR, ABLIM2, TSC22D3, HVCN1, SH2D1A, CRISPLD2, KCNT2, TFPI, ATAD5, SMTN, PKN3, CXCL6, H2AC15, CMKLR2, IL18R1, CATSPER1, ZBTB16, DUSP1, AKR1C4, CCDC69, S100A3, ENDOV, FAM43A, SPOCD1, SYNM, LRRC8C, NDRG1, GALNT15, SEMA5A, CTH, WIPI1, IQGAP3, APOBEC3B, WDR86, DOP1B, H2BC12, SRPX2, CXCL8, SNAI2, AGT, SAT1, SPRY4, LSP1, RARRES1, TMEM45A, CPZ, SNED1, LMO3, HDAC9, MMP1, SPC24, MFSD2A, PYGB, RAB20, WDHD1, EPHA4, MATN2, CCL8, H1-4, APOB, SLC25A27, RCAN2, DNAJC9, TMPO, AMIGO2, SMOC1, CEBPA, ASB2, POSTN, DHFR, COL13A1, RBL1, LIMS2, TF, SLC19A2, HTRA3, SRPX, LYVE1, DAAM2, GREM1, UBE2T, CENPU, TCF7, ZNF365, LSMEM1, DSP, PLCXD1, H2AC14, GGT5, LMNB1, TP53INP1, PID1, SERTAD4, DHFR2, CACNA1G, FZD7, STMN2, FOXI1, PLEKHG5, FBXO43, SERPINA3, PRDM1, RAP2A, DLC1, RBM24, CENPW, HS3ST5, AK5, INCENP, IFNGR1, PLPP1, SESN1, PIR, MT1F, IFI27, CDCA3, ARHGAP22, RBBP9, CCDC30, CNTN3, H2AC12, IGF2, MPPE1, GDF6, HECW2, PRPS1, ITGA6, PLEKHG4, AGTR1, CADM3, PIMREG, LEPROT, CCDC85A, PKP3, ADHFE1, GPC6, NPTX1, TSKU, TTK, ACE2, ANK1, PTPRU, PPP1R36, PSG1, RFC4, TGFB3, CCN5, PSG2, CRABP2, NTM, CDKN1C, IMPA2, TMEM100, NFIL3, PPAN-P2RY11, ERRFI1, CDCP1, PIK3R1, CDCA2, UNC5B, CLMN, BRSK2, HPSE, CIT, SPTLC3, DEK, E2F1, ADM, C1QTNF1, H4C13, BST1, SPC25, KDM7A, ASB10, ABCA4, BTG2, PER2, ARL4C, PNLIPRP3, SLC7A11, IL1R2, SPOCK2, ARHGEF37, PLCB2, PTPRQ, GPR39, SHCBP1, SPON1, ABLIM3, AXL, CD274, PRAG1, PRIM2, PDGFRB, LPXN, SMC4, H2AC6, ADAMTSL1, MCM8, DENND2B, H4C2, PRL, CCNB1, MCOLN2, ITGB2, NFE2, PGD, TNFRSF11A, KNTC1, BIRC5, USP1, TRABD2A, MASP1, MUC5AC, FOXM1, SLC14A1, BRCA2, FGF7, GLUL, FUCA1, CDCA4, COL14A1, KIF11, XDH, CHTF18, ZWILCH, EPHB1, TSNAXIP1, KIF2C, SMAGP, FAM169A, SYNDIG1, RAB42, C2CD4A, SELENOP, TK1, TMEM59L, ATP8A2, AJUBA, LRRC2, GPR146, RGS7, RMI2, ADGRG1, FHOD3, PCDH11X, COL11A1, SAPCD2, PLCL1, SAA4, NTRK3, CNTNAP3, AOC3, EPHB2, ADAMTS14, NCEH1, LRRC17, AOC1, CCDC68, NTRK2, ACACB, PCDH18, CCL3, TCP11L2, PHF19, COMTD1, CDC45, HAUS8, SERPING1, RFC3, H4C1, DTL, HSPB3, CHDH, MAD2L1, IRF6, CHST1, LEFTY1, PLK1, TUBB3, FOS, RFC5, KIF26B, KIT, PLIN4, H2AC17, SYNPO, TLCD4, KCNH6, OSBPL3, APOC1, EFCAB3, GPR137C, GALE, HEY1, RGMB, FAM107A, DEPTOR, MYLK, CCNB2, BEST1, RNF144B, PAQR5, KYNU, NMT2, NEK10, DDIT4
